Paper: PMC11720523
Source: Rummagene, which extracts columns of genes from supplementary tables. Genes are given as human symbols even where the study used another organism, and not in the table's order.

Column: 12864_2024_Article_11193.nxml-Table_5-Genes
Genes (5): GNA14, GPR87, GTF3A, LRRC8D, SLC35F3

Column: 12864_2024_Article_11193.nxml-Table_6-Position
Genes (8): CSNK1G3, DOCK1, FSCB, KIF20B, NSMCE1, SUGT1, TCF19, TRIM26

Column: 12864_2024_11193_MOESM1_ESM.xlsx-S2-Unnamed_3
Genes (394): ABI3, ACAT2, ACP2, ACP7, ADCY9, AGBL2, AGMAT, AGPAT4, AK3, AKAP11, AKAP7, AKR1E2, AKT2, AMBRA1, ANK3, ANKRD42, ANKS3, AP1M1, AP2S1, APOC2, APOC4, APOE, ARFGAP2, ARG1, ARHGAP1, ARHGAP35, ARHGAP36, ARL6IP1, ARMC7, ATF7IP2, ATG13, ATP5MC1, ATP5PD, B4GALNT2, BBC3, BCAM, BCL3, BLOC1S3, BOD1L1, BTBD17, C5AR1, C5AR2, CACNA2D2, CALCOCO2, CALM3, CALR3, CAPS2, CASP9, CBLC, CCDC6, CCDC61, CCDC8, CCDC9, CCDC90B, CCN2, CCN6, CCNP, CCP110, CD300A, CD300E, CD300H, CD300LB, CDC37L1, CDIP1, CDR2L, CDS2, CEACAM16, CEACAM19, CELA2A, CELF1, CETN3, CHERP, CIB3, CISH, CKAP5, CLASP2, CLASRP, CLEC19A, CLPTM1, CNTNAP3, COQ7, CORO7, CPPED1, CREBBP, CSTPP1, CTNNB1, CTRC, CYB561D2, CYP4F2, DACT3, DAZL, DCAF1, DDB2, DGKH, DHX34, DIP2C, DLG2, DLL3, DNAAF8, DNAI2, DNAJA3, DNAJC15, DNAJC16, DNASE1, DOCK1, DOCK3, DYRK1B, EFHD2, EID2, EIF1B, EMP2, ENPP1, ENPP3, ENTPD3, EPB41L2, EPC2, EPS15L1, EPSTI1, F2, FADS6, FAM117A, FAM180B, FAM216B, FAM229B, FAM32A, FBL, FBXL2, FBXO17, FDXR, FHAD1, FKRP, FOXA3, FOXI2, FRMD7, FRMPD4, FSCB, FYN, GAPT, GDE1, GEMIN7, GIP, GLIPR1, GLIPR1L1, GLIPR1L2, GLIS2, GLYR1, GMFG, GNAI2, GNAT1, GNG8, GNGT2, GPR139, GPR142, GPRC5B, GPRC5C, GRIN2A, GRIN2C, GSPT1, HARBI1, HEMK1, HID1, HIF3A, HMOX2, HSH2D, HYAL1, HYAL2, HYAL3, IFNL3, IFRD2, IGF2BP1, IGF2R, IGFL1, IGSF1, IGSF23, IGSF9B, INAFM1, INSYN2A, IQCK, IRGC, ITPRIPL2, JPT1, KAT7, KAZN, KBTBD4, KCNN4, KCNU1, KCTD2, KIF19, KIF5C, KLF2, KLF6, KNOP1, KRR1, LAMA4, LRFN1, LRP4, LSMEM2, LYPD5, LYPD6, LYPD6B, MADD, MANF, MAP3K10, MAP3K4, MAPKAPK3, MAS1, MBLAC2, MED23, MED26, MED29, MGRN1, MID1, MMADHC, MRLN, MRPL18, MRPL58, MSL3, MTCH2, MYBPC3, MYPOP, MYRIP, NAA80, NAALADL2, NANOS2, NAT9, NCCRP1, NDUFS3, NECTIN2, NGFR, NHERF1, NKPD1, NKX3-2, NMRAL1, NOVA2, NPAS1, NPRL2, NPS, NR1H3, NT5C, NUDT16L1, NUP85, NXPH3, OPCML, OR10H1, OR10H4, OR13H1, OTOP2, OTOP3, PACSIN3, PAF1, PAK4, PAM16, PCNA, PDCD6IP, PDE4D, PGLYRP1, PHB1, PHOSPHO1, PLAUR, PLCL2, PLEKHG2, PLEKHM2, PLG, PLK2, PLPP6, PNLDC1, PNMA8A, POLR3G, PPL, PPP1R37, PPP5C, PRDM2, PRKD2, PRND, PRNP, PROKR2, PRPS2, PRR32, PSMC3, PSMC4, PTGIR, PTPMT1, PVR, RAB28, RAB37, RAB3C, RAB8A, RAD54L2, RAPSN, RASSF1, RASSF2, RBM15B, RBM5, RBM6, RELB, RFTN1, ROGDI, RPL14, RPL38, RPS15A, RPS16, RSL1D1, SAE1, SAMD4B, SELENOV, SEMA3B, SEMA3F, SEPTIN12, SLC16A5, SLC16A9, SLC1A1, SLC1A5, SLC22A1, SLC22A2, SLC22A3, SLC23A2, SLC35B1, SLC35E1, SLC38A12, SLC38A3, SLC39A13, SLX4, SMG1, SMG9, SMIM7, SNF8, SNX29, SOD2, SPATA19, SPATA6L, SPI1, SPOP, SRL, STK26, STRN4, SUMO2, SUPT5H, SYCN, SYMPK, SYT17, TBC1D5, TEKT5, TFAP4, TIMM50, TLR7, TLR8, TMC5, TMC7, TMEM160, TMEM230, TMEM51, TMSB4X, TNFRSF17, TNFSF11, TOMM40, TPM4, TRAF3IP2, TRAP1, TRAPPC6A, TRIQK, TTC9B, TTLL6, TTYH2, TUBE1, UBALD1, UBE2Z, UBN1, UBP1, ULK4, UNC5D, USH1G, VASN, VPS35L, WTAP, ZC3H4, ZC3H7A, ZFP36, ZMYND10, ZMYND11, ZNF112, ZNF180, ZNF226, ZNF227, ZNF234, ZNF235, ZNF283, ZNF296, ZNF404, ZNF408, ZNF45, ZNF500, ZNF619, ZNF621, ZNF652

Column: 12864_2024_11193_MOESM1_ESM.xlsx-S7-Unnamed_3
Genes (172): ABHD11, ADCY10, ANKRD10, ANTKMT, ARHGEF7, BAIAP3, BAZ1B, BCL7B, BNIP5, BRPF3, BUD23, C1QTNF8, CABLES1, CACNA1H, CAPN15, CARS2, CBLN2, CCDC154, CCDC78, CD247, CDKN1A, CHTF18, CIAO3, CLCN7, CLDN3, CLDN4, CLIP2, COL4A1, COL4A2, CPNE5, CRAMP1, CREG1, CRYZL1, DAB2IP, DCAF6, DCTN6, DIAPH3, DNAJC28, DNAJC30, DONSON, DOP1A, DUSP4, ECHDC1, EIF4H, ELN, EME2, FAHD1, FBXL16, FZD8, FZD9, GAD2, GALC, GART, GATA6, GGTA1, GJD4, GNG13, GNPTG, GPR65, GTF2I, GTF2IRD2, HAGH, HAGHL, IFNAR1, IFNAR2, IFNGR2, IFT140, IGFALS, IL10RB, IL4R, ING1, IRS2, ITSN1, JMJD8, JPT2, KCNK10, KCTD20, KDM8, KIAA0408, KIF2B, KLF6, LAT2, LEPROTL1, LIMK1, LMF1, MAPK13, MAPK14, MAPK8IP3, MBOAT4, MCRIP2, ME1, MEIOB, METRN, METTL26, METTL27, MLXIPL, MPC2, MPZL1, MRPS34, MSLN, MTCL3, MYO3A, NAXD, NCF1, NETO1, NHLRC4, NME3, NSMCE1, NUBP2, OLIG1, OLIG2, PACRG, PFKP, PGM3, PHEX, PI16, PIGQ, PITRM1, PNPLA1, POU2F1, PPIL1, PRKN, PRR35, PRSS35, PTX4, PXT1, RAB11FIP3, RAB20, RAB40C, RAB44, RBBP8, RCSD1, RFC2, RHBDL1, RHOT2, RPS4Y1, RPUSD1, RWDD2A, SARAF, SLC26A8, SLC35D4, SMS, SNAP91, SOD2, SON, SOX8, SPSB3, SRSF3, SSTR5, STK38, STUB1, STX1A, TBL2, TCP1, TDRD3, TEKT4, TELO2, TEX29, TLE4, TMEM204, TMEM270, TMEM50B, TNKS, TPSB2, TSR3, UBE2I, UBE3D, UNKL, UQCC4, VPS37D, WDR24, WFIKKN1

Column: 12864_2024_11193_MOESM1_ESM.xlsx-S10-Unnamed_3
Genes (423): ABCA4, ABCC8, ABCD3, ACP7, ACTN4, ACTR3, ADAM12, ADAM28, ADAM7, ADAMDEC1, ADCY2, ADCY9, ADRA1A, ADTRP, AGPS, AIFM1, AK8, ALG14, ALKBH3, AMER2, AP3B2, API5, APLN, APPBP2, ARF1, ARHGAP12, ARHGAP29, ARHGAP32, ARID4B, ATG10, ATP11A, ATP13A1, ATP1A1, ATP4B, ATP5PO, ATP8A2, BARHL2, BARX2, BCAR3, BCAS3, BCORL1, BICC1, BICDL2, BNIP3L, BPNT1, BPTF, BRD9, C21orf140, CACNG3, CALN1, CAMSAP1, CAPN12, CAPN13, CASQ2, CCDC25, CCDC60, CCER2, CDK1, CDK8, CDKAL1, CDYL, CEL, CEP95, CFAP90, CHCT1, CHP2, CHST15, CILP2, CLDN6, CLDN9, CLPTM1L, CLRN1, CLU, CNN3, CNTNAP3, COA6, CPEB1, CPPED1, CPXM2, CREBBP, CRYZL1, CTNNA3, CUL3, CUL4A, DCTN5, DCUN1D2, DDX5, DLL3, DNAJC28, DNASE1, DNTTIP2, DOCK1, DOCK10, DONSON, DPYSL2, E2F3, EBF2, ECH1, EDN1, EID2, EIF2A, EIF3K, ELF4, ELP3, ENC1, EPB41L4A, EPRS1, ERICH6, ERN2, ESCO2, F10, F13A1, F3, F7, FAM13C, FAM169A, FANK1, FARS2, FASTKD3, FBXO17, FLYWCH1, FMO3, FOXB2, FRMPD4, FSD2, GAB1, GALNT14, GALNT17, GART, GAS6, GATAD2A, GBGT1, GCLM, GFI1B, GFM2, GGPS1, GINS4, GJC2, GLT6D1, GMFG, GMIP, GNA14, GNAQ, GOLGA7, GORAB, GPAT4, GPR12, GPR171, GPR26, GPR39, GPR87, GPSM1, GRAMD1B, GRID1, GRIN2A, GRK1, GRTP1, GSPT1, GSX1, GTF3A, GTF3C5, GUK1, HCFC1R1, HEXB, HIVEP1, HNRNPA3, HNRNPL, HOMER2, HSD17B12, HSPB8, IARS2, IBA57, ID4, IFNL3, IFT38, IFT70A, IGSF10, IGSF9B, IRF2BP2, IRX4, ITSN1, JAM3, JMJD4, KAT6A, KCNC1, KCNE2, KCNJ1, KCNJ11, KCNJ5, KCNK1, KCNT1, KIFAP3, KPNA2, KREMEN2, LAMP1, LBH, LCLAT1, LCN9, LGALS4, LHPP, LHX3, LNX2, LPAR2, LPCAT1, LRFN1, LRRC8D, LRRTM3, LYPD1, LYRM4, MAB21L3, MAP3K21, MAP4K1, MARK1, MBOAT1, MCF2L, MED12L, MED29, MEFV, METTL18, MEX3C, MILR1, MMP25, MRLN, MROH9, MRPL55, MRPS12, MRPS6, MSX2, MTIF3, MTMR6, MTRR, MYOD1, NAA60, NACC2, NCCRP1, NCKAP5, NCR3LG1, NDUFA13, NDUFS6, NFE2L2, NFKBIB, NHLH2, NKD2, NKX1-2, NKX2-6, NKX3-1, NKX6-3, NLRC3, NOL11, NREP, NRN1, NSA2, NTMT2, NUCB2, NUGGC, NUP58, NYAP2, OAT, OCRL, OR1F1, OR2C1, OTOG, P2RY12, P2RY14, PAEP, PAF1, PAK4, PALB2, PAQR4, PBK, PBX4, PCID2, PCNX2, PDE11A, PDE8A, PECAM1, PHYHIPL, PITPNC1, PKMYT1, PLEKHG2, PLK1, PNMA2, POLG2, POLR1D, PPM1D, PPP1R3G, PPP2R2A, PRKCB, PROZ, PRPS2, PRRX1, PRSS38, QSOX2, RAB33A, RAB3GAP2, RALGDS, RAMAC, RASL11A, RBBP6, RBM34, RHOBTB1, RINL, RPL21, RPP40, RPS16, RPS17, RPS23, RWDD3, RYR1, SAAL1, SAMD4B, SARS2, SASH3, SCAF4, SCARA3, SCARA5, SCN3B, SCYL3, SELE, SELENOT, SELENOV, SELL, SERGEF, SERP1, SFRP1, SHISA2, SIAH2, SIRT2, SLC12A7, SLC16A9, SLC22A15, SLC30A10, SLC35F3, SLC35F5, SLC44A3, SLC6A18, SLC6A19, SLC6A3, SLC9D1, SLX4, SMARCA1, SMARCA5, SMIM11, SMIM34, SMURF2, SNAP47, SNX29, SOD1, SON, SPACA7, SPACA9, SPATA13, SPATA19, SRRM4, STC1, SUDS3, SUPT5H, SYCN, TAOK3, TARBP1, TBC1D5, TBCE, TCF4, TERT, TEX10, TFDP1, THOC6, TIAM1, TIGD7, TIMM50, TLCD4, TLR7, TLR8, TMEM167A, TMEM215, TMEM250, TMEM255B, TMEM50B, TMSB4X, TNFRSF12A, TNFRSF17, TOMM20, TPH1, TPPP, TRAP1, TRIP13, TSC1, TSSK6, TTC17, TUBGCP3, UBAC1, UNC5D, USH1C, USP12, USP32, USP38, UTP14A, VANGL1, WASF3, WHAMM, WNT3A, WNT9A, XPNPEP2, XRCC4, YJEFN3, YPEL5, ZDHHC9, ZEB1, ZFP36, ZNF174, ZNF200, ZNF202, ZNF205, ZNF213, ZNF263, ZNF280C, ZNF326, ZNF354B, ZNF438, ZNF597, ZNF644, ZNF75A, ZSCAN10

Column: 12864_2024_11193_MOESM1_ESM.xlsx-S14-Unnamed_3
Genes (239): AACS, AAR2, ABCF1, ABR, ACSL1, ACTA2, ADRB1, AGTPBP1, AKAP17A, ANKRD22, ANKRD37, ANPEP, AOPEP, AP3S2, ARFIP1, ARHGAP24, ARPIN, ATAT1, BLM, BLNK, CASP3, CASP7, CCDC110, CCDC186, CCHCR1, CCNJ, CD82, CD99, CDSN, CENPU, CEP120, CFAP97, CHD6, CIB1, CLRN3, CNBD2, CNMD, COPS9, CPNE1, CRK, CSF2RA, CSNK1G3, CTSL, CYP4V2, DAPK1, DCLRE1A, DDR1, DHX16, DLGAP4, DNTT, DOC2B, DOCK1, DSN1, EEF2KMT, ELF1, ELF2, EMILIN3, EPB41L1, F11, FAM149A, FANCC, FAS, FAT1, FBP1, FBP2, FBXW7, FES, FHDC1, FLOT1, FOXI2, FSCB, FURIN, GDPGP1, GEMIN4, GLOD4, GNL1, GOLM1, GRM5, GSG1L, GTF2H4, GTF3C1, HABP2, HDDC3, HELT, HPGDS, IDH2, IER3, IFIT1, IFIT2, IFIT3, IFIT5, IL21R, IL3RA, IL4R, INPP5K, INSYN2A, IRF2, KATNIP, KDM8, KIF20B, KIF7, KLKB1, LCOR, LIPA, LIPF, LIPJ, LIPK, LIPM, LIPN, LPIN3, LRFN5, LRP2BP, MAFB, MAML3, MAN2A2, MAPK10, MDC1, MESP1, MESP2, MGARP, MGST2, MKI67, MRM3, MRPS18B, MTCL2, MTNR1A, MTRF1, MYL9, MYO1C, NAA15, NAA35, NDRG3, NDUFA10, NDUFC1, NFS1, NGRN, NHLRC2, NOCT, NOX4, NPS, NRAP, NRM, NSMCE1, NTRK2, NXN, OLFM4, OPALIN, OR6B2, OR6B3, OTOS, P2RY8, PANK1, PCDH8, PDLIM3, PDLIM5, PEX11A, PHF20, PIK3AP1, PITPNA, PLCG1, PLEKHS1, PLIN1, POU5F1, POU6F2, PPIC, PPP1R10, PPP1R18, PRC1, PRDM11, PRDM6, PRIMPOL, PRR3, PSORS1C2, PTPRE, RAB33B, RAB5IF, RBM12, RBM39, RCCD1, RFLNB, RNLS, ROMO1, RPH3AL, RPP21, SCAND1, SELENOW, SEMA4B, SETD7, SFTA2, SGCD, SLA2, SLC16A12, SLC25A4, SLC7A11, SLIT1, SMARCAD1, SNX2, SNX24, SNX25, SORBS2, STAMBPL1, SUGT1, SYT13, TCF19, TCF7L2, TGIF2, TICRR, TIMD4, TIMM22, TLCD3A, TLL2, TLR3, TM9SF3, TMEM132B, TOP1, TP53I11, TRIM10, TRIM15, TRIM26, TRIM39, TRIML1, TRIML2, TSPAN18, TUBB, TYR, UFSP2, UNC45A, VARS2, VPS33B, VPS41, VPS53, WBP4, WDR93, YAE1, YWHAE, ZFP42, ZHX3, ZNF518A, ZNF710

Column: 12864_2024_11193_MOESM1_ESM.xlsx-S18-Unnamed_3
Genes (32): ADRB1, AP3S1, ARL14EPL, ASAP1, ATG12, CASP7, CCDC112, CCDC186, CD5, CDO1, DCLRE1A, FEM1C, FTMT, HABP2, IZUMO3, LOX, LVRN, MMP16, NBN, NHLRC2, NRAP, OSGIN2, PGGT1B, PLEKHS1, RIPK2, SNCAIP, SRFBP1, TDRD1, TICAM2, TMED7, TRIM36, VPS37C

Column: 12864_2024_11193_MOESM1_ESM.xlsx-S19-Unnamed_3
Genes (49): ACP2, AFF1, AGBL2, ANGPT1, ANO5, AQP8, ARFGAP2, ARHGAP17, ARHGAP21, C4orf36, CACNG3, CELF1, CSTPP1, DDB2, FAM180B, FNBP4, HSD17B11, HSD17B13, JMJD1C, KBTBD4, KIAA1217, KLHL8, LCMT1, LRP4, MADD, MTCH2, MYBPC3, NDUFS3, NR1H3, NUDT9, NUP160, PACSIN3, PHEX, PRKCB, PSMC3, PTPMT1, PTPN13, PTPRJ, RAPSN, RBBP6, REEP3, SLC17A6, SLC39A13, SLC5A11, SMS, SPARCL1, SPI1, TNRC6A, ZKSCAN2
